Gene lists read by software from the paper's tables and supplementary files (Rummagene). Names were converted to human gene symbols, whatever the organism studied; row order is not kept.

Genes (31): EIF2S2, EIF2S3, EIF3B, EIF3E, EIF3G, EIF4A1, EIF4A2, HRAS, HSPA5, MAP2K1, PABPC1, PPP1CA, PPP1CB, RPL13A, RPL18A, RPL22, RPL24, RPL4, RPL5, RPL6, RPL7, RPL7A, RPL9, RPS16, RPS2, RPS20, RPS24, RPS3, RPS4Y1, RPS9, RRAS
Column: 41598_2021_Article_90010.nxml--EIF2
Caption: Mass spectroscopy identified 292 significantly altered proteins out of 2**1**  Shared proteins in the menisci of ground control and vivarium control vs flight mice that are clustered within differential canonical pathways between both controls and flight determined via ingenuity pathway analysisCdc42EIF3BEIF3EEIF3GEIF4A1EIF4A2FKBP1AHRASPPP2R1APPP2R1BPPP2R2ARAP1ARAP1BRHOARHOCRHOGRPS2RPS3RPS5RPS9RPS16RPS20RPS21RPS24RPS4Y1RRAS

Genes (19): ACO1, ACO2, AIFM1, ATP5F1C, ATP5PB, ATP5PD, CYB5A, FIS1, GPX4, HSD17B10, NDUFA11, NDUFA8, NDUFA9, NDUFV1, OGDH, PARK7, SDHA, UQCRC2, VDAC1
Column: 41598_2021_Article_90010.nxml--Mitochondrial_dysfunction

Genes (21): CCT7, DNAJA1, DNAJA2, DNAJB11, DNAJB4, EPHX1, GSTK1, GSTM3, GSTM5, GSTP1, HRAS, MAP2K1, MGST1, MGST3, PPIB, PRDX1, RAP1A, RAP1B, RRAS, SOD3, VCP
Column: 41598_2021_Article_90010.nxml--NRF2

Genes (23): EIF2S2, EIF2S3, EIF3E, EIF3G, EIF4A1, EIF4A2, HRAS, PABPC1, PPP2R1A, PPP2R1B, PPP2R2A, RAP1A, RAP1B, RPS16, RPS2, RPS20, RPS21, RPS24, RPS3, RPS4Y1, RPS5, RPS9, RRAS
Column: 41598_2021_Article_90010.nxml--P70S6K

Genes (25): EIF3B, EIF3E, EIF3G, EIF4A1, EIF4A2, FKBP1A, HRAS, PPP2R1A, PPP2R1B, PPP2R2A, RAP1A, RAP1B, RHOA, RHOC, RHOG, RPS16, RPS2, RPS20, RPS21, RPS24, RPS3, RPS4Y1, RPS5, RPS9, RRAS
Column: 41598_2021_Article_90010.nxml--mTOR

Paper: PMC8131644
